Paper: PMC5445620
Source: Rummagene, which extracts columns of genes from supplementary tables. Genes are given as human symbols even where the study used another organism, and not in the table's order.

Column: 41523_2017_9_MOESM10_ESM.docx-0-Decatenation_G2_checkpoint
Caption: function was identified from the cell line panel using quantitative trait analysis (QTA) (Table **S5**)  Supplementary Table 5
Genes (46): ARSJ, ATG9A, B4GALT1, B4GALT2, BDKRB1, BDKRB2, CCL2, CD70, CD99L2, CFH, CHI3L2, CRTAP, DOCK11, EDEM2, ENOX1, F2R, FAM76A, FBXO32, FLRT2, GSTA4, HACL2, IFNGR1, LPAR6, LRRC41, MARCKS, MVP, NARS1, NDST1, NPR3, PDIA5, PLSCR4, PRAF2, S100A6, SAR1A, SCARB2, SCO2, SLC12A4, SLC66A2, SMIM3, TFE3, THAP4, TMBIM1, UST, VCL, WNT5A, YAP1
